Paper: PMC9412913
Gene lists read by software from the paper's tables and supplementary files (Rummagene). Names were converted to human gene symbols, whatever the organism studied; row order is not kept.

Column: pharmaceuticals-15-00980.nxml--CRG_CHTS
Caption: from the fitting of the dissolution profiles to the Weibull model are shown in **Table 2**  Non-linear regression analysis of the dissolution profiles—estimated parameters obtained from fitting the dissolution profiles to the Weibull model(kw ± SD) × 103(min−β)F1F2F3F4F5F6F7F8F9F10F11F12F13F14F15F16F17F18
Genes (10): ATP5PF F10 F11 F12 F2 F3 F5 F8 F9 MAMLD1

Column: pharmaceuticals-15-00980.nxml--Formulation
Genes (11): ATP5PF F10 F11 F12 F2 F3 F5 F7 F8 F9 MAMLD1
